Gene lists read by software from the paper's tables and supplementary files (Rummagene). Names were converted to human gene symbols, whatever the organism studied; row order is not kept.

Genes (19): UBE2L3, CAVIN1, RAP1A, C1QBP, MYL12A, PPP1CB, DDX17, RPL10A, MCM3, MCM5, PSMA3, VIM, HNRNPM, OTUD4, PSMA6, DBN1, P4HA2, ACOT8, SNX9
Column: Data_Sheet_1.docx-1-Gene_names
Caption: and transfected into Vero cells for Flag-ICP0 virus production. Primers used are listed in **Supplementary Table S3**  Primers used in this study  Click here for additional data file

Genes (296): DDX5, YWHAZ, RPS4X, S100A8, HSPB1, ERLIN2, PREP, HSP90AB1, CALM3, RPL23A, HSPA9, RPS3A, HABP4, RPS2, TPM3, IDE, TUBB, COLGALT1, HMGB1, HADHA, GIT1, CAND1, LGALS3, PABPC4, ARCN1, LRRFIP2, HSPA8, DSP, RPL36, RPS12, CALU, TUBB4B, FLNA, NUCLEOLIN, BCLAF1, RPS29, COPB2, RPN1, KRT6B, H2BC13, DBN1, PLEC, HSPA2, PRMT1, FSCN1, CALD1, PA2G4, RPS8, CALML5, SPTBN1, TPI1, RPS6, RPL10A, KANK2, SF3B3, UBE2L3, RPS16, TGM1, LMNA, KPRP, NUDT21, RPL14, DDX3X, RPLP2, VCP, CTRC, PABPC1, MCM5, HSPA1B, PPIA, DCD, NME1, AHCY, RPL27, TPM4, CTSB, PPP1R12A, VIM, TUBA1C, PLGRKT, MYL6, ERGIC1, HSP90AA1, RPS25, ARL6IP4, PPM1G, RPL4, EEF1G, RPL31, P4HA2, ATP5F1B, PPP1CB, EIF3B, HNRNPK, FOCAD, C17orf75, H2AC6, WDR11, RPL12, AZGP1, JUP, LPCAT3, RPL13A, EIF2B2, SEPTIN7, HEPHL1, ZNF706, RGN, PGK2, FAU, RPL13, RPS13, ANXA1, DSG4, CAVIN1, YWHAQ, ARHGEF7, PPIB, DNAH5, DSC1, AVEN, PKM, P4HB, PLOD1, ARG1, GSDMA, TCHH, RPLP0, SEPTIN11, USP9X, EIF2S3B, ARF1, LIMA1, FABP4, MYH9, EIF4A1, CKAP4, CFL1, KIF5B, RPL35, VDAC2, SRSF1, HNRNPC, RPL7, ACOT8, RPL38, HNRNPA3, P4HA1, LAP3, RPL28, MYL12A, RPS18, NCCRP1, ILF3, SELENBP1, MCM3, RPL8, ERH, RPS15A, TUBB2A, TACC2, CCT2, ARF4, MPRIP, RPL24, ANXA2, FABP5, SFN, NACA, PRKDC, YBX3, SERPINB12, COL6A1, SUB1, AHNAK, SPTAN1, TGM3, PRPF8, COPA, SNX27, SRSF3, PSMA3, CRYBG3, RPA1, DDX17, VPS35, CKB, DPP3, S100A14, HNRNPM, MYH10, RPL11, H1-5, BLMH, RS1, DNAJC13, RCN2, DSG1, RPL7A, COL4A2, SERPINB5, DDX39B, RPS10, PPP2R2A, S100A9, CRNN, EIF3E, RBMX, PGAM1, LMO7, RPL22, RBM39, CLTC, ATP5F1A, DHX9, COPG1, XPO1, RPS3, RPS20, SET, PSMB5, C1QBP, RPL21, RPL18, RPS19, PLCD1, ACTN4, OTUD4, RPS9, THRAP3, HSPA5, RAI14, COPB1, PRDX1, LDHB, RPSA, PLOD3, RPL6, MYO1C, GAPDH, RPL18A, GJA1, EIF3A, CS, HSPE1, MTA2, RNH1, HNRNPH2, PKP1, PSMA7, FAM91A1, RPL15, GIT2, RPL30, VSIG8, RPS14, ERLIN1, UBA52, PTGR1, THOP1, EEF2, ALYREF, CSTA, CAPZA1, PRKAR1A, RBBP4, APOA1, USP7, H3-5, RAN, CASP14, SNX9, ALDOA, H1-10, RPS5, HNRNPA1L2, YWHAE, SLC25A5, RPL22L1, PCBP1, USH2A, YBX1, RPS11, CAT, HSPD1, RPL17, MDH2, MYLK, RCN1, RPL3, RACK1, MVP, TXN, TRIM21, ESYT2, CHD4
Column: Table_1.XLSX-HFF-Gene_names_primary; Table_1.XLSX-293T-Gene_names_primary
Caption: 293T cells, respectively, amounting to a total of 108 candidate proteins (Figure 2E and **Supplementary Table S1**)  Processed data for all mass spectrometry data used in this study. This table is provided as an attached Excel file  Click here for additional data file

Paper: PMC9062659
